Paper: PMC7706303
Source: Rummagene, which extracts columns of genes from supplementary tables. Genes are given as human symbols even where the study used another organism, and not in the table's order.

Column: HEP4-4-1835-s001.docx-7-Protein_symbol
Caption: defined differential gene expression and enriched biological pathways, is described in detail in the **Supporting Materials and Methods**  Supplementary Material  Click here for additional data file
Genes (62): ACTB APOC4 B2M BCHE BTD C1QC C3 C6 C8A C8B C8G C9 CFB CLU COL1A1 COLEC11 CP CPN1 CPN2 CSF1R CST3 CTSB ECM1 EFEMP1 F13A1 F13B FAP FETUB GC GSN IGFALS KLKB1 LAP3 LCP1 LIFR LTA4H MAN2B1 MBL2 MERTK MGAM MMP2 MYO10 NR1I4 ORM2 PI16 PON1 POSTN PRSS3 PTPRG SAA4 SELL SERPINA7 SERPING1 SIRT2 SLC16A7 SPIRE1 TCHH TCN1 TFRC VCAM1 VNN1 XRN1

Column: HEP4-4-1835-s001.docx-8-Protein_symbol
Caption: defined differential gene expression and enriched biological pathways, is described in detail in the **Supporting Materials and Methods**  Supplementary Material  Click here for additional data file
Genes (58): A1BG ACTB ADGRF5 ALDOA ALDOB APOA1 APOC3 APOC4 BTD C1QB C8A C8B C8G C9 CFB CP CPN2 CREBL2 CRP CTSS DSP ENPP2 GC GPLD1 GSTA3 HAUS7 HSPA2 HSPA8 IGFALS IGFBP5 ITIH1 KCNQ5 KLKB1 KRT10 KRT2 KRT77 LIFR MASP1 MERTK PI16 PKD1L1 PKM PLA2G7 PROC PRSS3 RNF214 RRP15 SAA1 SERPINA7 SH3BP1 SORD SPIRE1 TNC TYMS VASH1 VCL VNN1 VWF
